Paper: PMC8241659
Gene lists read by software from the paper's tables and supplementary files (Rummagene). Names were converted to human gene symbols, whatever the organism studied; row order is not kept.

Column: main.pdf-8-Unnamed_0; main.pdf-9-Unnamed_0; main.pdf-44-Criterion; main.pdf-45-Unnamed_0; main.nxml--Unnamed_0; and 1 more
Caption: ideal and negative ideal solutions consisting of IF values are determined as shown in **Table 24**  Positive and negative ideal solutions of the alternatives for IF-TOPSISC1C2C3C4C5C6C7C8
Genes (6): C2 C3 C4A C5 C6 C7
